Paper: PMC8741373
Gene lists read by software from the paper's tables and supplementary files (Rummagene). Names were converted to human gene symbols, whatever the organism studied; row order is not kept.

Column: ECAM2021-2165632.nxml--Target
Caption: level, and the larger the interaction type should be. According to the docking score (**Table 2**)  Molecular docking scoreJUNMAPK8RELATP53RB1MAPK14CCND1MAPK1AKT1HSP90AA1ESR1
Genes (11): AKT1 CCND1 ESR1 HSP90AA1 JUN MAPK1 MAPK14 MAPK8 RB1 RELA TP53
